Gene lists read by software from the paper's tables and supplementary files (Rummagene). Names were converted to human gene symbols, whatever the organism studied; row order is not kept.

Genes (26): ATF2 BACH1 CCDC85B CNOT7 CNOT8 EDC3 EWSR1 EXOSC6 EXOSC8 HMGB1 HOXB9 HOXC8 MAPK1 MAPKAPK2 NUP214 PICK1 PRKCA PRMT1 SFN SMAD1 SMAD9 UPF2 XRN1 YWHAB YWHAG YWHAH
Column: Supplementary_Data.pdf-2-BACH2

Paper: PMC13635837
